Paper: PMC10887908
Source: Rummagene, which extracts columns of genes from supplementary tables. Genes are given as human symbols even where the study used another organism, and not in the table's order.

Column: cimb-46-00077.nxml-Table_2-Gene
Genes (13): ALK BRAF DCUN1D1 EGFR ERBB2 ERBB4 ESR1 FGFR1 FGFR3 KIT KRAS PIK3CA RET
